Paper: PMC9199153 (part 2 of 3)
Source: Rummagene, which extracts columns of genes from supplementary tables. Genes are given as human symbols even where the study used another organism, and not in the table's order.

Column: 13041_2022_940_MOESM10_ESM.xlsx-Subcellular_localization_Neuron-Unnamed_1
Caption: proteome [26], neuronal soma, and projections Riboseq (neuronal neuropil) [27], (Fig. 2C; Additional file **10**)  Additional file 10: Table S3. Neuronal subcellular compartment data
Genes (2179): AAK1, AAMP, ABCA3, ABCA8, ABCC10, ABCC8, ABCG1, ABLIM1, ABR, ABRAXAS1, ACACA, ACAT2, ACHE, ACLY, ACOT7, ACTA1, ACTB, ACTG1, ACTR1A, ADCY1, ADCY9, ADD2, ADD3, ADGRD2, ADGRL1, ADH5, ADIPOR1, ADNP, ADSS2, AFDN, AFF4, AGAP3, AGPS, AKAP12, AKAP6, AKAP9, AKIRIN1, AKR1B1, AKR1C1, AKR1C2, AKT1, AKT3, ALCAM, ALDH1B1, ALDH7A1, ALDOA, ALDOC, ALKBH7, ALMS1, AMFR, AMT, ANAPC11, ANAPC13, ANAPC16, ANK1, ANK2, ANKDD1A, ANKHD1, ANKIB1, ANKRD1, ANKRD11, ANKRD16, ANKRD26, ANKRD36, ANKRD36B, ANKRD36C, ANKRD42, ANKRD46, ANKS1B, ANO5, ANP32B, ANXA2, AP1M1, AP1S1, AP2M1, AP2S1, AP3B2, AP3S1, APBA1, APC, APC2, APLP2, APOC1, APOOL, APP, APRT, ARF1, ARF3, ARF4, ARF5, ARF6, ARFGEF3, ARHGAP12, ARHGAP21, ARHGEF12, ARID1A, ARID2, ARID3A, ARID4B, ARID5B, ARIH1, ARL16, ARL2, ARL3, ARL6IP1, ARL8A, ARLN, ARMC1, ARMCX2, ARPC1A, ARPC2, ARPC3, ARPC4, ARPC5, ARPC5L, ARPP19, ASAH1, ASAP1, ASH1L, ASRGL1, ATAD2B, ATAD3C, ATAT1, ATE1, ATF4, ATF7IP, ATG12, ATOSA, ATOX1, ATP1A3, ATP1B1, ATP2B1, ATP6AP1, ATP6AP2, ATP6V0B, ATP6V0D1, ATP6V0E2, ATP6V1B2, ATP6V1C1, ATP6V1D, ATP6V1E1, ATP6V1F, ATP6V1G1, ATP6V1G2, ATP9A, ATRAID, ATRNL1, ATRX, ATXN1, ATXN10, ATXN3, AXL, B2M, B3GALT1, B3GAT2, BAALC, BABAM1, BACH1, BACH2, BAG4, BAHCC1, BAIAP2, BANF1, BAP1, BAZ2B, BBIP1, BBLN, BBS7, BCAS4, BCS1L, BDP1, BEND6, BEX1, BEX2, BEX3, BICC1, BIRC2, BIRC6, BLOC1S1, BLOC1S2, BLTP1, BMERB1, BMPR1B, BOLA2-SMG1P6, BOLA2B, BOLA3, BORCS7, BPNT1, BPTF, BRI3, BRK1, BROX, BRSK1, BRWD1, BSG, BTF3, BTF3L4, BTN3A2, BUB3, BUD31, BZW1, C11orf98, C12orf57, C12orf75, C18orf32, C19orf53, C1QBP, C1orf122, C22orf39, C2orf80, C3, C5orf63, C6orf52, C6orf62, CA11, CABP4, CACNA1A, CACNA1D, CACNA2D3, CACYBP, CADM1, CALM1, CALM2, CALM3, CALU, CAMK1D, CAMK2N1, CAMLG, CAMSAP1, CAMSAP3, CAMTA1, CAPNS1, CAPRIN1, CAPZA1, CAPZB, CARD8, CARS2, CASK, CAST, CATSPER2, CATSPERG, CBL, CBX3, CBX5, CBX6, CBX7, CCAR1, CCDC124, CCDC125, CCDC167, CCDC184, CCDC25, CCDC28B, CCDC66, CCDC85B, CCDC88A, CCDC90B, CCDC92, CCNB1IP1, CCND2, CCNDBP1, CCNF, CCNI, CCSER2, CCT2, CCT5, CCT6A, CCT7, CCT8, CD24, CD47, CD59, CD6, CD63, CD81, CD99L2, CDC25B, CDC27, CDC34, CDC42, CDH1, CDH11, CDH6, CDK11A, CDK16, CDK19, CDK5, CDKN1A, CDV3, CDYL, CDYL2, CELF4, CELF5, CELSR3, CENPX, CEP15, CEP170, CEP78, CERK, CETN2, CFAP210, CFAP36, CFAP68, CFL1, CFL2, CHCHD10, CHCHD3, CHCHD5, CHCHD6, CHD2, CHD4, CHD6, CHD7, CHD9, CHGB, CHID1, CHMP2A, CHN2, CHP1, CHURC1, CIB2, CIC, CINP, CIRBP, CISD1, CISD2, CIT, CKB, CKMT1A, CKMT1B, CKS1B, CLASP1, CLASP2, CLCN3, CLDN11, CLEC2D, CLIC1, CLIP1, CLIP3, CLPP, CLTA, CLTC, CMPK1, CMSS1, CNIH2, CNIH3, CNN3, CNNM2, CNOT2, CNOT6L, CNOT7, CNOT9, CNRIP1, CNTLN, CNTNAP1, CNTNAP2, COA1, COA3, COA8, COL15A1, COL27A1, COMMD1, COMMD6, COMMD9, COPE, COPG2, COPS3, COPS5, COPS6, COPS8, COPS9, CORIN, CORO1C, CORO2B, COTL1, COX14, COX16, COX17, COX20, COX4I1, COX5A, COX5B, COX6A1, COX6B1, COX6C, COX7A2, COX7A2L, COX7B, COX7C, COX8A, COXFA4, CPEB1, CPEB4, CPLX1, CPSF6, CRABP1, CREBBP, CREM, CRIP2, CRIPT, CRKL, CRMP1, CRYBB2, CS, CSDE1, CSMD2, CSNK1A1, CSNK1G3, CSNK2B, CSPP1, CSRNP3, CST3, CSTB, CSTPP1, CTDNEP1, CTNNA2, CTNNB1, CTNND2, CTSB, CTXN1, CUTA, CUX1, CXADR, CYB561, CYB5B, CYB5R3, CYCS, CYFIP2, CYP2C9, CYP3A5, CYSTM1, CYTH2, DAAM1, DACT3, DAD1, DARS1, DAZAP2, DBI, DCAF10, DCAF4, DCLRE1C, DCP1A, DCTD, DCTN2, DCTN3, DCTN5, DCTN6, DCXR, DDA1, DDAH1, DDT, DDX1, DDX17, DDX19A, DDX24, DDX39B, DDX6, DEDD, DEF8, DEK, DENND10, DGCR6, DGCR6L, DGUOK, DHCR24, DHRS12, DHX30, DHX33, DIS3L, DKK3, DLK1, DMAC2, DMWD, DMXL1, DNAAF9, DNAI4, DNAJA2, DNAJB6, DNAJC1, DNAJC10, DNAJC15, DNAJC4, DNAJC7, DNM1L, DNM3, DNMT3A, DNPEP, DNTTIP2, DOCK7, DPCD, DPM3, DPP6, DPY30, DPYSL2, DPYSL3, DSE, DST, DSTN, DTNA, DYNC1H1, DYNC1I1, DYNC1I2, DYNLL1, DYNLRB1, DYNLT1, DYNLT3, DYRK4, DZIP1, EBP, EDF1, EEF1A1, EEF1B2, EEF1D, EEF1G, EEF2, EFNA5, EFR3B, EI24, EID1, EIF1, EIF1B, EIF2A, EIF2AK2, EIF2B5, EIF2D, EIF2S1, EIF2S2, EIF2S3, EIF3C, EIF3E, EIF3F, EIF3G, EIF3H, EIF3I, EIF3K, EIF3L, EIF3M, EIF4A2, EIF4B, EIF4E, EIF4E2, EIF4EBP1, EIF4EBP2, EIF4G2, EIF4G3, EIF5, EIF5A, ELAVL2, ELAVL3, ELAVL4, ELF2, ELOB, ELOC, EMC4, EMD, EMP2, ENAH, ENC1, ENHO, ENO1, ENO2, ENOX1, ENSA, ENY2, EPN1, EPN2, EPS15, ERBB3, ERC2, ERCC1, ERGIC3, ERH, ERI3, ERLEC1, ERP29, ESD, ETFA, ETNK1, ETNK2, EVI5, EVL, EXD3, EXOSC1, EYA1, FAAP20, FABP3, FABP5, FADS1, FAM107A, FAM110A, FAM114A1, FAM120A, FAM131B, FAM149B1, FAM156A, FAM168A, FAM168B, FAM177A1, FAM185A, FAM193B, FAM217B, FAM222B, FAM229B, FAM50A, FAM86B1, FAM89B, FAR1, FAU, FAXC, FBL, FBLL1, FBLN1, FBXL4, FBXO11, FBXO22, FBXO27, FDFT1, FDPS, FEM1B, FGF13, FGF2, FGFR1, FHAD1, FHL1, FIBP, FIS1, FKBP1A, FKBP1B, FKBP3, FKBP4, FKBP8, FKRP, FLOT1, FLOT2, FNDC4, FOCAD, FOXJ3, FOXP1, FRG1, FRS2, FSD1, FTH1, FTL, FUNDC2, FXR1, FXYD6, FYTTD1, FZD3, G6PC3, GABARAP, GABARAPL1, GABARAPL2, GAL, GALNT8, GAP43, GAPDH, GAPVD1, GCFC2, GCSH, GDAP1L1, GDE1, GDF11, GDI2, GEMIN2, GET1, GET3, GFM1, GFOD1, GFRA1, GGA1, GLG1, GLIPR2, GLO1, GLOD4, GLRA2, GLRX2, GLRX3, GLRX5, GLS, GLTP, GMFB, GNAI1, GNAQ, GNAS, GNB1, GNB2, GNB3, GNB4, GNG2, GNG3, GNG4, GNG5, GOLGA2, GOLM1, GON4L, GOSR2, GOT1, GOT2, GPALPP1, GPC1, GPI, GPM6A, GPR155, GPR176, GPR85, GPS1, GPX1, GPX4, GRB2, GRHPR, GRIA1, GRK4, GRM7, GSK3B, GSKIP, GSTM1, GSTM2, GSTM4, GSTP1, GTF2A2, GTF2H2, GTF2H2C, GTF2H5, GTF2I, GTF2IRD2, GTF3A, GTF3C2, GUK1, GYG1, H2AC25, H2AJ, H2AZ1, H2AZ2, H2BC15, H3-3A, H3-3B, HACD3, HAGH, HARBI1, HCFC1R1, HDDC2, HDGFL3, HEBP2, HECTD1, HECTD4, HECW1, HERC1, HIF3A, HIGD2A, HIKESHI, HINT1, HIP1, HIPK2, HMGA1, HMGB1, HMGB3, HMGN2, HNRNPA1, HNRNPA1L2, HNRNPA2B1, HNRNPC, HNRNPDL, HNRNPH1, HNRNPH3, HNRNPU, HOMER1, HOOK3, HPCAL1, HPRT1, HPS5, HS3ST1, HSBP1, HSD17B10, HSP90AA1, HSP90AB1, HSPA12A, HSPA1B, HSPA4, HSPA4L, HSPA5, HSPA8, HSPB1, HSPD1, HSPE1, HTT, HYCC1, HYCC2, IAH1, IBTK, ID2, IDH1, IDH3G, IDI1, IFI27L2, IFITM2, IFNGR2, IFT20, IFT22, IGF2BP2, IGFBP5, IL27RA, IL6ST, ILDR2, ILF2, IMMP1L, IMMT, INA, INPP4A, INPP5F, INTS6, IPO5, IPO7, IPO9, IQSEC3, IRAG1, IRF2BPL, IRGQ, ISCU, ISG15, ITGA9, ITGAE, ITGB1, ITGB1BP1, ITM2B, JADE1, JAK1, JMJD1C, JPH3, JPT1, JTB, JUND, KANSL1, KANTR, KAT7, KCNAB2, KCNE4, KCNIP1, KCNIP4, KCNJ16, KCNJ2, KCNN3, KCNQ2, KCNQ3, KDELR2, KDM4A, KGD4, KIAA0930, KIAA1191, KIF1A, KIF1B, KIF1C, KIF5A, KIF5B, KIF5C, KIF9, KIFC1, KIN, KLC1, KLC4, KLHL18, KLHL25, KLHL26, KLHL8, KMT2A, KMT2C, KMT2E, KPNA1, KPNA2, KPTN, KRABD5, KRT10, KRT18, KSR1, KTN1, KYAT3, LAMTOR2, LAMTOR3, LAMTOR4, LAMTOR5, LAPTM4B, LARP1, LARP6, LARS1, LCLAT1, LCMT2, LCOR, LDAF1, LDHA, LDHB, LDOC1, LEMD1, LETM1, LGALS1, LIFR, LIN52, LPAR4, LPGAT1, LRP1, LRRC27, LRRC37A2, LRRC37A3, LRRC37B, LRRC57, LRRN2, LSM12, LSM3, LSM4, LSM5, LSM7, LTAP1, LTBP3, LUC7L3, LY6H, LYPLA1, LYPLA2, LYRM1, LYRM4, MACF1, MAD2L2, MAFF, MAGED1, MAGED2, MAGI2, MAN1A2, MAP1B, MAP1LC3A, MAP1LC3B, MAP1LC3B2, MAP2, MAP4, MAP4K1, MAP4K4, MAP4K5, MAPK10, MAPK1IP1L, MAPK3, MAPK8IP1, MAPK8IP3, MAPKAP1, MAPRE3, MAPT, MARCKS, MARCKSL1, MARK1, MAST1, MAST3, MAST4, MAT2A, MAX, MBD1, MBOAT1, MCF2L, MCF2L2, MCRIP1, MCTS1, MDH1, MDH2, MDK, MDM4, ME1, ME2, MEA1, MEAF6, MECR, MED13, MED13L, MED29, MED8, MEIS3, MEST, METTL26, METTL2A, METTL5, METTL9, MGST3, MICU3, MIDEAS, MIEF1, MIEN1, MIF, MIGA1, MINDY3, MIX23, MKRN1, MLF1, MLF2, MLLT10, MLLT11, MLLT3, MLLT6, MMACHC, MMD, MMS22L, MNT, MOB4, MOK, MORF4L1, MORF4L2, MORN2, MOSPD3, MPPE1, MPST, MPV17, MRFAP1, MROH8, MRPL20, MRPL21, MRPL23, MRPL27, MRPL28, MRPL33, MRPL40, MRPL41, MRPL45, MRPL47, MRPL48, MRPL51, MRPL52, MRPL54, MRPL55, MRPL57, MRPS15, MRPS16, MRPS18C, MRPS21, MRPS23, MRPS33, MRPS7, MSI1, MT-ATP6, MT-ATP8, MT-CO1, MT-CO2, MT-CO3, MT-CYB, MT-ND1, MT-ND2, MT-ND3, MT-ND4, MT-ND4L, MT-ND5, MT-ND6, MT2A, MTCH1, MTCL3, MTDH, MTHFD2, MTHFD2L, MTO1, MTPAP, MTPN, MVB12B, MVD, MXRA7, MYCBP2, MYG1, MYL12A, MYL12B, MYL6, MYL6B, MYO9A, MZT2A, MZT2B, NAA10, NAA16, NAA35, NAA38, NAA50, NAALADL2, NABP1, NABP2, NACA, NACA2, NANOS3, NAP1L1, NAP1L4, NAPA, NAPB, NARF, NAV1, NAV3, NAXE, NBDY, NBEA, NBEAL1, NBPF20, NBR1, NCALD, NCAM1, NCBP2, NCKAP1, NCOA6, NCOR1, NCOR2, NDRG4, NDUFA1, NDUFA10, NDUFA11, NDUFA12, NDUFA13, NDUFA2, NDUFA3, NDUFA5, NDUFA6, NDUFA7, NDUFA8, NDUFA9, NDUFAB1, NDUFAF3, NDUFAF4, NDUFAF8, NDUFB1, NDUFB10, NDUFB11, NDUFB2, NDUFB3, NDUFB4, NDUFB6, NDUFB7, NDUFB8, NDUFB9, NDUFC1, NDUFC2, NDUFS2, NDUFS3, NDUFS4, NDUFS5, NDUFS6, NDUFS7, NDUFS8, NDUFV1, NDUFV3, NEDD4L, NEDD8, NEDD9, NEFL, NEFM, NEGR1, NEK1, NEMF, NENF, NEO1, NEUROD1, NEUROD2, NF1, NGRN, NHP2, NHSL2, NICOL1, NIPA1, NIPAL3, NIPSNAP3A, NIPSNAP3B, NIT2, NKAIN3, NLGN4X, NLRP1, NLRP2, NMB, NMD3, NME1, NME2, NME4, NMT2, NNT, NONO, NOP10, NOP16, NOP56, NOPCHAP1, NOSIP, NOVA1, NPAT, NPC2, NPIPA1, NPLOC4, NPM1, NPTN, NR6A1, NREP, NRG1, NRGN, NRP2, NRXN1, NSA2, NSD3, NSF, NT5C3B, NT5DC2, NTAN1, NTMT1, NTNG1, NTPCR, NTRK3, NUCKS1, NUCLEOLIN, NUDC, NUDT14, NUMB, NUP42, NUP93, NUTF2, OAT, OAZ1, OBSCN, OCIAD2, ODC1, OLA1, OLFM1, OPA1, OPTN, ORC3, ORC6, OSBPL6, OSBPL9, OST4, OSTC, OSTM1, OTUB1, OTUD5, OXA1L, PAAF1, PABPC1, PABPC3, PABPN1, PACS2, PACSIN3, PAFAH1B3, PAIP1, PAIP2, PAK3, PAM16, PAN3, PANK3, PAPOLA, PARD3, PARG, PARK7, PARM1, PARP6, PAX7, PAXX, PBX1, PBX3, PCBD1, PCBP1, PCBP2, PCBP4, PCCA, PCDH9, PCDHGA10, PCLO, PCM1, PCMT1, PCNP, PCNX2, PCP4, PCSK1N, PCSK5, PCYOX1, PDAP1, PDCD10, PDCD5, PDE11A, PDE4DIP, PDGFRA, PDLIM1, PDLIM3, PDLIM7, PDPR, PDRG1, PDXDC1, PDZD11, PEBP1, PEDS1, PEF1, PEG10, PET100, PFDN1, PFDN2, PFDN4, PFDN5, PFN1, PFN2, PGAM1, PGAP1, PGD, PGK1, PGPEP1, PHACTR1, PHB1, PHB2, PHC3, PHF14, PHPT1, PI4KA, PIAS2, PICALM, PIGT, PIN1, PIN4, PITHD1, PITPNB, PITPNM1, PJA2, PKIB, PKIG, PKM, PLAA, PLD3, PLEC, PLEKHA2, PLEKHA3, PLEKHA5, PLEKHB2, PLEKHJ1, PLEKHM2, PLEKHO1, PMS2, PNPLA8, POLE3, POLE4, POLI, POLR2E, POLR2G, POLR2I, POLR2J, POLR2K, POLR2L, POMP, POTEE, POTEF, PPA1, PPARA, PPARGC1B, PPDPF, PPFIA2, PPIA, PPIB, PPIL1, PPP1CA, PPP1CB, PPP1CC, PPP1R12A, PPP1R14C, PPP1R1A, PPP1R2, PPP2CA, PPP2R1A, PPP2R2B, PPP2R2D, PPP2R3C, PPP2R5C, PPP3CA, PPP6R2, PQBP1, PRAF2, PRCP, PRDX1, PRDX2, PRDX3, PRDX5, PRDX6, PREPL, PRKACA, PRKACB, PRKAG1, PRKAR1B, PRKAR2A, PRKD3, PRKRA, PRMT1, PRMT2, PRPF6, PRPH, PRRC2C, PRRG3, PRRT2, PSAP, PSD3, PSENEN, PSMA2, PSMA3, PSMA6, PSMA7, PSMB1, PSMB2, PSMB3, PSMB4, PSMB5, PSMB6, PSMB7, PSMC4, PSMC5, PSMD1, PSMD10, PSMD13, PSMD2, PSMD4, PSMD6, PSMD8, PSME1, PSME3IP1, PTBP3, PTEN, PTGES3, PTGR3, PTMA, PTMS, PTOV1, PTPMT1, PTPRA, PTPRD, PTRHD1, PUM2, PXMP2, PYM1, QKI, QPRT, QTMAN, R3HDM2, R3HDM4, RAB10, RAB11A, RAB11B, RAB11FIP4, RAB12, RAB13, RAB14, RAB1A, RAB2A, RAB2B, RAB33A, RAB3A, RAB4A, RAB5A, RAB5B, RAB6A, RAB6B, RAB7A, RABAC1, RAC1, RAC3, RACK1, RAD51B, RAD54L2, RAI14, RAN, RANBP1, RANBP17, RAP1A, RAP1GDS1, RASA4, RASA4B, RASGEF1B, RASL11A, RBBP4, RBBP7, RBFOX2, RBIS, RBM3, RBM39, RBM4B, RBM5, RBM6, RBMX, RBP1, RBX1, RC3H2, RCAN2, RCHY1, RDH11, RDX, RECK, REEP1, RERE, RGPD2, RGPD5, RGPD6, RGS11, RGS12, RGS2, RHBDD2, RHEB, RHOA, RHOBTB3, RHOC, RHOT1, RIMKLA, RIMOC1, RIMS1, RIMS2, RIMS3, RIT1, RMND5A, RNASEH2C, RNASEK, RND2, RNF11, RNF130, RNF141, RNF150, RNF152, RNF157, RNF168, RNF181, RNF187, RNF5, RNF7, RNPS1, ROCK1, ROM1, ROMO1, RORA, RPL10, RPL10A, RPL11, RPL12, RPL13, RPL13A, RPL14, RPL15, RPL17, RPL18, RPL18A, RPL19, RPL21, RPL22, RPL23, RPL23A, RPL24, RPL26, RPL27, RPL27A, RPL28, RPL29, RPL3, RPL30, RPL31, RPL32, RPL34, RPL35, RPL35A, RPL36, RPL36A, RPL36AL, RPL37, RPL37A, RPL38, RPL39, RPL39L, RPL4, RPL41, RPL5, RPL6, RPL7, RPL7A, RPL7L1, RPL8, RPL9, RPLP0, RPLP1, RPLP2, RPP30, RPS10, RPS11, RPS12, RPS13, RPS14, RPS15, RPS15A, RPS16, RPS17, RPS18, RPS19, RPS2, RPS20, RPS21, RPS23, RPS24, RPS25, RPS26, RPS27, RPS27A, RPS27L, RPS28, RPS29, RPS3, RPS3A, RPS4X, RPS4Y1, RPS5, RPS6, RPS6KA5, RPS7, RPS8, RPS9, RPSA, RRM2B, RRN3, RSBN1L, RSF1, RSL1D1, RSU1, RTCA, RTCB, RTL8C, RTN1, RTN3, RTN4, RUFY2, RUFY3, RUNX1T1, RWDD2B, S100A13, SAFB2, SAMD4A, SAP18, SAR1A, SAR1B, SARAF, SARNP, SASH1, SBK1, SBNO1, SCAF11, SCAMP3, SCAPER, SCD, SCFD1, SCG2, SCG3, SCG5, SCIN, SCLT1, SCN2A, SCNM1, SCOC, SCP2, SCRG1, SDCBP, SDCCAG8, SDHA, SDHB, SDHC, SEC11A, SEC11C, SEC61B, SEC61G, SEC62, SEH1L, SELENOH, SELENOK, SELENOT, SELENOW, SEM1, SENP2, SENP5, SENP6, SENP7, SERF1A, SERF1B, SERF2, SERINC1, SERINC3, SERP1, SERP2, SET, SETBP1, SETD3, SETD5, SEZ6, SF3A2, SF3B2, SF3B5, SFXN1, SFXN5, SGSM2, SH3BGRL, SH3BGRL2, SH3BGRL3, SH3KBP1, SHISA5, SHOC2, SHTN1, SIKE1, SKA2, SKAP2, SKP1, SLAIN2, SLC12A5, SLC13A5, SLC16A14, SLC20A2, SLC22A17, SLC25A1, SLC25A3, SLC25A37, SLC25A4, SLC25A5, SLC25A6, SLC27A5, SLC2A13, SLC2A14, SLC30A4, SLC35B1, SLC35F2, SLC44A1, SLC9A8, SLCO5A1, SLIRP, SLIT2, SLIT3, SLITRK1, SLITRK2, SLITRK4, SLITRK5, SLTM, SLX4, SMAD2, SMAGP, SMARCA5, SMARCB1, SMARCC1, SMARCD3, SMDT1, SMIM10L1, SMIM18, SMIM19, SMIM29, SMN1, SMN2, SNAP25, SNAP91, SNCA, SNCG, SNN, SNRPA, SNRPB, SNRPD1, SNRPD2, SNRPE, SNRPF, SNRPG, SNRPN, SNU13, SNX5, SOCS7, SOD1, SOD2, SON, SORCS2, SORL1, SOX11, SOX4, SP100, SPA17, SPACA9, SPAG4, SPAG7, SPATA1, SPATS2L, SPCS1, SPCS2, SPG21, SPG7, SPIN1, SPOCK2, SPOUT1, SPRING1, SPTBN1, SPTLC3, SRC, SREBF2, SRGAP1, SRGAP2, SRGAP2B, SRGAP2C, SRGAP3, SRM, SRP14, SRP9, SRPK2, SRRM1, SRRM2, SRSF3, SRSF6, SSB, SSBP1, SSBP4, SSH1, SSH2, SSR1, SSR2, SSR3, SSR4, SSU72, ST13, ST6GALNAC5, ST6GALNAC6, ST8SIA1, STAG2, STAG3, STARD10, STARD3NL, STAT6, STAU2, STK32A, STK39, STK4, STMN1, STMN2, STMN3, STMN4, STPG1, STRAP, STRN3, STRN4, STX4, STX8, SUB1, SUCLA2, SUGT1, SULT4A1, SUMO1, SUMO2, SUMO3, SUN1, SUPT3H, SURF1, SUV39H2, SV2C, SVBP, SWAP70, SYCE1L, SYN1, SYN2, SYN3, SYNE1, SYT1, SYT11, SYT14, SYT15, SYT17, SYT4, SZT2, TACC2, TAF10, TAF1D, TAF8, TAF9, TAFA5, TAGLN2, TAGLN3, TALDO1, TAOK1, TAOK3, TBC1D1, TBC1D7, TBC1D9, TBCA, TBCB, TBCD, TBL1XR1, TBPL1, TCAF1, TCEAL2, TCEAL3, TCEAL4, TCEAL8, TCERG1, TCP1, TECR, TEP1, TET1, TEX9, TFDP1, TFDP2, TGOLN2, THOC7, THRA, THRB, THY1, TIAL1, TIMM13, TIMM17A, TIMM17B, TIMM23, TIMM44, TIMM50, TIMM8B, TIMP1, TIPIN, TLE4, TLN1, TM7SF3, TMA7, TMBIM6, TMCO1, TMED10, TMED2, TMEM106B, TMEM106C, TMEM120A, TMEM120B, TMEM126A, TMEM126B, TMEM128, TMEM147, TMEM14A, TMEM14B, TMEM14C, TMEM160, TMEM167A, TMEM167B, TMEM205, TMEM219, TMEM222, TMEM229A, TMEM230, TMEM243, TMEM256, TMEM258, TMEM59, TMEM91, TMEM94, TMEM97, TMSB10, TMSB15A, TMSB4X, TMSB4Y, TMTC2, TMX2, TNFSF13B, TNPO1, TNPO2, TNRC18, TNRC6A, TNRC6B, TNRC6C, TNS1, TOMM20, TOMM5, TOMM7, TOMM70, TOP1, TOP2B, TOX4, TP53INP2, TPD52, TPGS2, TPI1, TPM1, TPM3, TPMT, TPPP3, TPRKB, TPT1, TRA2A, TRAK2, TRAPPC1, TRAPPC13, TRAPPC2L, TRAPPC4, TRAPPC6A, TRAPPC6B, TRIM2, TRIM27, TRIM33, TRIM36, TRIR, TRMT112, TRPM7, TSC2, TSC22D1, TSC22D2, TSC22D3, TSG101, TSGA10, TSHZ2, TSLIG1, TSPAN19, TSPAN3, TSPAN7, TTC17, TTC19, TTC28, TTC3, TTC39A, TTC7B, TTC9B, TTL, TTLL1, TTLL5, TTN, TTPAL, TTYH1, TTYH3, TUBA1A, TUBA1B, TUBA1C, TUBA4A, TUBB, TUBB2A, TUBB2B, TUBB4A, TUBB4B, TUBB6, TUBG1, TULP4, TUSC2, TVP23C, TXN, TXNDC17, TXNL1, TXNL4A, TYMS, TZMP1, UAP1, UBA52, UBAP2, UBB, UBC, UBE2D2, UBE2D3, UBE2D4, UBE2E3, UBE2F, UBE2I, UBE2K, UBE2L6, UBE2N, UBE2O, UBE2Q1, UBE2R2, UBE2S, UBE2W, UBE3B, UBE4B, UBL5, UBL7, UBQLN1, UBR2, UBR4, UBXN2A, UBXN4, UBXN6, UCHL1, UCK2, UFC1, UFD1, UFM1, UGGT2, UQCC2, UQCR10, UQCR11, UQCRB, UQCRC2, UQCRFS1, UQCRH, UQCRQ, USF1, USP11, USP14, USP22, USP32, USP34, USP8, UXT, VAMP2, VAMP4, VAPA, VASH2, VBP1, VCP, VDAC2, VDAC3, VEZT, VIM, VMA21, VMA22, VPS13B, VPS28, VPS29, VPS33B, VPS53, VRK3, VSNL1, VTI1B, WASHC3, WBP2, WDPCP, WDR37, WDR7, WDR70, WDR83OS, WIPF2, WIPF3, WNT5A, WSB2, XKR4, XPNPEP1, XPO6, XRCC6, XTBD1, YBX1, YIPF1, YIPF3, YIPF4, YME1L1, YPEL1, YWHAB, YWHAE, YWHAG, YWHAH, YWHAQ, YWHAZ, ZBED11, ZBTB20, ZBTB37, ZBTB38, ZC3H13, ZC3H8, ZC3HAV1, ZCCHC17, ZCCHC4, ZCCHC7, ZDHHC4, ZFAND6, ZFHX3, ZFP91, ZFR, ZFYVE16, ZMAT2, ZMYM4, ZNF121, ZNF254, ZNF26, ZNF276, ZNF277, ZNF285, ZNF286A, ZNF302, ZNF320, ZNF326, ZNF333, ZNF362, ZNF395, ZNF414, ZNF415, ZNF428, ZNF444, ZNF470, ZNF518A, ZNF525, ZNF532, ZNF547, ZNF638, ZNF644, ZNF688, ZNF706, ZNF726, ZNF738, ZNF808, ZNF813, ZNF83, ZNF90, ZNF91, ZNG1A, ZNG1B, ZNG1E, ZNG1F, ZNHIT1, ZNHIT3, ZPR1, ZRANB2, ZSCAN29, ZSWIM4, ZSWIM8

Column: 13041_2022_940_MOESM10_ESM.xlsx-Subcellular_localization_Neuron-Unnamed_3
Caption: proteome [26], neuronal soma, and projections Riboseq (neuronal neuropil) [27], (Fig. 2C; Additional file **10**)  Additional file 10: Table S3. Neuronal subcellular compartment data
Genes (63): AP1B1, AP1M1, AP2A1, AP2S1, AP3M2, ARHGDIA, ATP6V0C, ATP6V1B2, ATP6V1C1, ATP6V1E1, ATP6V1F, BSN, CACNA1B, CACNA2D1, CAMK2A, CAMK2B, CAMK2D, CAMK2G, CAMK4, CAPS, CASKIN1, CDH2, EXOC2, EXOC7, EXOC8, FLOT1, FLOT2, L1CAM, NAPB, NCS1, NRCAM, NRXN1, NRXN3, RAB10, RAB11B, RAB12, RAB14, RAB18, RAB1A, RAB1B, RAB21, RAB27A, RAB2A, RAB31, RAB35, RAB6A, RAB8A, RAB8B, RIMS1, RPH3A, SEPTIN11, SEPTIN3, SEPTIN7, SEPTIN8, SEPTIN9, SLC32A1, SLC6A1, SLC6A11, SVOP, SYN3, SYNPR, SYT12, VPS29

Column: 13041_2022_940_MOESM10_ESM.xlsx-Subcellular_localization_Neuron-Unnamed_5
Caption: proteome [26], neuronal soma, and projections Riboseq (neuronal neuropil) [27], (Fig. 2C; Additional file **10**)  Additional file 10: Table S3. Neuronal subcellular compartment data
Genes (215): ACAA1, ACADS, AGAP2, AIFM3, AK4, ALYREF, AMOTL2, ANKRD63, ANXA3, APOE, APRT, ASRGL1, ATP6V0E2, ATP6V1G2, AVPI1, BAALC, BASP1, BCAN, BHLHE41, BICD2, BLOC1S1, BLOC1S3, BLVRB, BTBD17, C1QTNF5, CALM1, CALM3, CARHSP1, CCDC124, CCND1, CD2BP2, CD99, CDC42BPG, CDC42EP4, CDK5R2, CDKN1B, CEBPB, CEBPD, CHMP1A, CLTB, CNN2, CNPY3, COTL1, CPLX1, CPLX2, CPPED1, CREG2, CST3, CTSS, DBI, DDIT4, DDT, DEDD2, DGKZ, DIRAS3, DTD1, ECI1, EDF1, EEF1D, EFHD1, EFHD2, EIF4H, EMC10, EMID1, ENSA, EXOSC6, EZR, FABP5, FABP7, FAM107A, FAM181B, FAM89A, FBXO2, FGF2, FLYWCH1, FOXO6, FSCN1, FUNDC2, G0S2, GAS7, GCSH, GFAP, GNG12, GPD1L, H1-0, H1-10, H1-2, H1-3, H1-5, H2AX, H2BC9, H3-3B, HADH, HES5, HEY1, HMG20B, HPCA, HPCAL4, ID1, ID4, IFI30, IGFBP2, IGFBP7, ILDR2, JPH4, KBTBD11, KLF13, KLHL26, LHPP, LURAP1, LZTS3, MAFG, MAP7D1, MARCKS, MBP, MDK, MID1IP1, MIMS2, MLYCD, MPP1, MRFAP1, MSI1, MTSS2, MXD4, MYL12B, MYL6, NDUFB7, NECAP2, NFIC, NFKBIA, NHERF1, NHERF2, NIBAN2, NME2, NRGN, OLIG1, OSGEP, PACSIN1, PACSIN3, PAK6, PALM, PARVB, PBXIP1, PDAP1, PDLIM4, PFN1, PGPEP1, PINK1, PLAAT3, PLEKHB1, PLEKHD1, PLEKHO2, POLR2E, POU3F1, POU3F3, PPIA, PPP1R12C, PPP1R9B, PRDX5, PRDX6, PSME1, PTN, PTTG1IP, PURB, RAB11FIP4, RAB5C, RACK1, RGS14, RILPL1, RIMS4, RNF187, RPL14, RPL24, RPL27, RPL28, RPL34, RPRML, S100A13, S100A16, S100B, SAMD5, SBDS, SCAND1, SDC2, SERPINH1, SNCG, SOX2, SOX9, SPARC, SRSF2, STX6, TAGLN2, TIMP3, TMEM109, TMEM176A, TMT1A, TPGS1, TPM1, TPM4, TPPP, TRIOBP, TRNP1, TST, TXNDC15, UBA52, UQCR11, VAMP1, VAMP3, VASP, VBP1, WFDC1, WWC1, YAP1, ZBED5, ZMAT2

Column: 13041_2022_940_MOESM10_ESM.xlsx-Subcellular_localization_Neuron-Unnamed_7
Caption: proteome [26], neuronal soma, and projections Riboseq (neuronal neuropil) [27], (Fig. 2C; Additional file **10**)  Additional file 10: Table S3. Neuronal subcellular compartment data
Genes (213): ABCA5, ACACA, AHI1, AKAP11, AKAP6, ANAPC1, ANK2, ANK3, ANKRD12, ANKRD17, ARFGEF1, ARL2BP, ASCC3, ATP11B, ATRNL1, ATRX, B3GAT3, BEND6, BIRC6, BOLA3, CADPS, CAND1, CDH8, CEP170, CHD8, CHL1, CLTC, CNIH2, CNOT1, CNTNAP4, CSE1L, CSMD1, CSMD3, CUL2, DENND4A, DHX36, DHX9, DMXL1, DMXL2, DNAJC13, DOCK10, DOCK3, DPP10, DYNC1H1, DYNC2H1, DZIP3, ELL2, EPHA3, ERBB4, FAM135B, FAT3, FRY, GABRA5, GAD1, GAD2, GGN, GMPS, GPR22, GPRASP1, GPRASP2, GRIA4, GRIK1, GUK1, HEATR5B, HECTD1, HECTD2, HECTD4, HECW1, HERC1, HERC2, HTT, IPO7, KMT2A, LGR4, LMBR1, LMBRD2, LMO1, LRFN5, LRP1B, LTN1, LYST, MACF1, MAP1B, MAPK8IP2, MCTP1, MDN1, MED13, MED14, MET, METRN, MGA, MMD, MON2, MPDZ, MYCBP2, MYO5A, MYO9A, NALCN, NAP1L3, NBEA, NBEAL1, NCKAP1, NDST3, NDST4, NF1, NFX1, NIPA2, NIPBL, NLGN1, NTNG1, NUP153, NUP155, NWD2, OCRL, OSBPL8, PARP6, PBRM1, PCDH11X, PCDH19, PCLO, PDE11A, PGM2L1, PHIP, PIGP, PLCB4, PLS3, PLXNC1, POLR3B, PPP1R1A, PRKDC, PRPF8, PSMD1, PSME4, PTPRM, PTPRO, RAB28, RAB3GAP2, RALGAPA1, RALGAPB, RANBP2, RANBP6, RAPH1, RASGRF2, RELN, RICTOR, RIF1, RLF, RNF130, RNF139, RYR2, SACS, SCAI, SCN1A, SCN2A, SCN3A, SCYL2, SEC23A, SERP2, SETD2, SETX, SF3B1, SKIC3, SLC30A5, SLK, SMARCA1, SMCHD1, SMG1, SON, SPPL3, SPTBN1, ST6GALNAC6, STXBP5L, SV2C, SYNJ1, TANC2, TENM1, TM2D1, TMEM184C, TMEM192, TOP2B, TPP2, TRAPPC8, TRRAP, TSPAN17, TTC3, TUBA1A, UBA6, UBC, UBR1, UBR3, UBR4, UBR5, UNC5D, USP15, USP32, USP34, USP9X, UTP20, VPS13A, VPS13B, VPS13D, WDFY3, WDR17, WDR7, WNK3, XRN1, YTHDC2, ZDBF2, ZDHHC2, ZMYM2, ZMYM5, ZMYM6, ZZEF1

Column: 13041_2022_940_MOESM10_ESM.xlsx-Subcellular_localization_Neuron-Unnamed_9
Caption: proteome [26], neuronal soma, and projections Riboseq (neuronal neuropil) [27], (Fig. 2C; Additional file **10**)  Additional file 10: Table S3. Neuronal subcellular compartment data
Genes (181): ACACA, AFF2, AHCTF1, AKAP11, AKAP6, ALMS1, ANAPC1, ANK2, ANK3, ANKRD17, ARFGEF3, ARID1A, ARL2BP, ASCC3, ATG2A, B3GAT3, BCOR, BEND6, BIRC6, BOLA3, BRI3, BSN, C2CD3, CCAR1, CDK2AP1, CEP295, CEP350, CHD6, CHD8, CHPT1, CNIH2, CNOT1, CREBBP, CSMD1, CSMD3, DENND4A, DIP2B, DMXL1, DMXL2, DNAJC13, DOCK10, DOCK11, DOCK3, DOCK7, DPH3, DPM2, DST, DYNC1H1, DYNC2H1, ELK1, EP400, EPG5, FAM135B, FAT1, FAT3, FOCAD, FRAS1, FRY, FRYL, GBF1, GGN, GRIK1, GUK1, HEATR5B, HECTD1, HECTD4, HERC1, HERC2, HIVEP2, HTT, IARS1, KIF1A, KIF1B, KMT2C, KMT2D, LMO1, LRBA, LRP1B, LRRC10B, LRRC7, LTN1, LYST, MACF1, MAL2, MDN1, MED13, MED28, METRN, METTL9, MGA, MON2, MPDZ, MTOR, MYCBP2, MYO9A, NBEA, NBEAL1, NDUFB3, NF1, NIPBL, NTAN1, NUDT18, NUP153, NUP155, NUP214, OST4, PARP6, PCLO, PI4KA, PIK3C2A, PIKFYVE, PKIG, PLCB4, PLEKHA3, PPP1R1A, PRKDC, PRPF8, PSMB10, RAB28, RALGAPA1, RANBP2, RAPGEF4, RELN, REV3L, RICTOR, RNF208, RPTOR, RTN2, RYK, RYR2, RYR3, SACS, SBNO1, SCN1A, SERP2, SETD2, SETX, SF3B1, SMG1, SMIM10L1, SNN, SON, SPEN, SPTBN1, ST6GALNAC6, TANC2, TENM1, THAP12, THSD7A, TM2D1, TM2D2, TMEM134, TMEM192, TNRC18, TPP2, TRAPPC8, TRIP11, TRRAP, TSPAN17, TUSC2, UBC, UBR1, UBR2, UBR4, UBR5, UNC79, UNC80, USP24, USP34, USP9X, UTP20, VGF, VPS13A, VPS13B, VPS13D, WDFY3, WNK1, WSB2, ZDBF2, ZDHHC2, ZMYM6

Column: 13041_2022_940_MOESM10_ESM.xlsx-Subcellular_localization_Neuron-Unnamed_11
Caption: proteome [26], neuronal soma, and projections Riboseq (neuronal neuropil) [27], (Fig. 2C; Additional file **10**)  Additional file 10: Table S3. Neuronal subcellular compartment data
Genes (246): ABRACL, ABT1, ADCYAP1, ADORA2B, AIFM3, ALYREF, APOE, ARL2, ARL6IP4, ARPC3, ATP6V0E2, ATP6V1E1, ATP6V1G2, ATXN7L3B, AVPI1, B9D2, BANF1, BASP1, BCL7A, BEX2, BEX3, BHLHE41, BLOC1S1, BLOC1S3, BLVRB, BOLA1, C1QTNF4, CALB1, CALM1, CALM3, CCDC12, CCDC124, CCDC71L, CCDC97, CCS, CD2BP2, CDC37, CDC42EP4, CEBPG, CFDP1, CHMP1A, CHMP1B, CHMP2A, CHMP4B, CLTB, CNN3, CNPY3, COTL1, COX5A, COX7B, CPLX1, CPLX2, CST3, CSTB, CTSS, CXXC5, DBI, DDT, DIRAS2, DNAJC8, DNAJC9, DNPH1, DOHH, DTD1, EDF1, EFHD2, EID1, EID2, EID2B, EIF4H, EIF6, EMC10, EMC8, ENSA, ERP29, EXOSC4, EXOSC6, FABP5, FAM107A, FAM32A, FBXO2, FGF2, FKBP1A, FLYWCH1, FOXO6, FRZB, FSCN1, FUNDC2, GADD45B, GALE, GFAP, GLO1, GNB2, GNG2, GPD1L, GRB2, H1-0, H1-10, H1-2, H1-3, H2AC12, H2AC25, H2AX, H2BC12, H2BC9, H3-3B, HAPLN4, HES5, HEY1, HOMER3, HPCA, HPCAL4, HSPBP1, HSPE1, ID4, IFI27, IGFBP7, IMP3, LRATD1, LRPAP1, LSM4, LZTS3, MAGEH1, MANBAL, MCFD2, MDK, MEA1, MEAF6, MID1IP1, MPP1, MRFAP1, MRPS12, MRPS25, MRPS28, MRPS33, MRPS34, MYL12B, MYL6, NACA, NCK2, NDUFB7, NDUFS4, NDUFS5, NECAP2, NHERF1, NHERF2, NME1, NME2, NRGN, NTMT1, NUBP1, NUCKS1, OPTN, OSTF1, PAIP2B, PARK7, PARVB, PDAP1, PDLIM4, PDLIM7, PFDN2, PFN1, PGRMC1, PGRMC2, PINK1, PLAAT3, POLR2E, POLR2F, POU3F1, PPIA, PPIB, PPIL1, PPP3R1, PRDX5, PTMS, PTN, PTTG1IP, PURB, QDPR, RAB10, RAB18, RAB5C, RARRES2, RBM3, RBM8A, REM2, RHOA, RHOB, RILPL1, RILPL2, RNF187, RNF5, RPL27, RPL34, RPL36AL, RRP7A, S100A13, S100A16, S100B, SAMD5, SBDS, SCG5, SEC61B, SH3BGRL, SH3BP5, SLX9, SNRNP35, SNRPD3, SOD1, SPAG7, SPR, SRP14, SRSF2, SRSF3, STMN1, STMN2, STMN3, STX1A, STX6, SUMO3, TAF11, TCEAL1, TCEAL8, TIMM10, TMEM176A, TPD52L2, TPGS1, TPM1, TPM3, TPPP, TRAPPC5, TRIM44, TRNP1, TXNDC12, UBA52, UCHL1, UQCR11, VAMP1, VAPB, VBP1, VTI1A, YBX3, YWHAG, ZBED5, ZMAT2, ZWINT

Column: 13041_2022_940_MOESM9_ESM.xlsx-Unique_terms_SynGO-Unique_terms
Caption: if any neuronal pathway or process is particularly regulated translationally (Fig. 2D; Additional file **9**)  Additional file 9: Table S2. Gene Ontology analysis data
Genes (233): ABLIM3, ACHE, ADAM22, ADD2, ADGRB3, ADGRL1, AKAP7, AMPH, ANKS1B, AP2B1, APBA1, APBB1, ARHGAP44, ARHGEF9, ATP1A3, ATP2B3, ATP6V1D, ATP8A1, BAIAP3, BCAN, BCL11A, BDNF, BSN, C1QL1, CACNA1B, CACNA1C, CACNA2D1, CACNB1, CACNB2, CACNB4, CADM1, CALB2, CALY, CAMK2A, CAMK2B, CAMK4, CASKIN1, CBLN2, CDH11, CDH8, CHMP2B, CHRM3, CHRNA4, CLSTN2, CLTB, CLU, CNTN1, CNTN5, CNTNAP4, CPEB3, CPEB4, CPLX1, CPLX2, CSPG5, CTNNA2, DACT1, DGKI, DLG2, DNAJB1, DNAJC6, DNM3, DOC2A, DOC2B, DTNBP1, ELAVL4, EPHA4, EPHA7, EPHB1, FBXO2, GABBR1, GABBR2, GABRA2, GABRA3, GABRB3, GAD1, GAD2, GAP43, GLRA2, GRIA2, GRIA3, GRIA4, GRID1, GRID2, GRIK1, GRIK2, GRIK3, GRIN1, GRIN2B, GRIN2D, GRIN3A, GRM1, GUCY1A1, GUCY1B1, HIP1R, IL1RAPL1, IQSEC2, IQSEC3, KALRN, KCNA4, KCNAB2, KCNC3, KCNC4, KCND2, KCNJ9, KIF5A, L1CAM, LHFPL4, LRFN5, LRRC7, LRRTM2, LZTS3, MDGA1, MDGA2, MPP2, MYO5A, NBEA, NCAN, NDRG1, NDRG2, NLGN1, NOS1AP, NPTX1, NPTXR, NR3C2, NRG3, NRGN, NRN1, NRXN3, NTNG1, NTNG2, NTRK2, OLFM1, OPHN1, OPRM1, PACSIN1, PAK3, PAK5, PCDH17, PCLO, PLCB1, PLCB4, PLPPR4, PLXNA4, PLXNC1, PPFIA3, PPFIA4, PPP1R9A, PPP3CA, PPP3R1, PRKAR1B, PRKAR2B, PRKCA, PRKCG, PRRT1, PRRT2, PSD, PSD2, PTN, PTPRO, RAB10, RAB14, RAB18, RAB27B, RAB2A, RAB6A, RAB6B, RAC1, RAC3, RAPGEF4, RGS7, RGS7BP, RGS9, RIMBP2, RIMS1, RIMS4, RTN4, SCAMP1, SCG2, SCN2A, SEPTIN3, SEPTIN5, SEPTIN6, SEPTIN7, SGIP1, SH3GL2, SH3GL3, SHANK1, SHANK2, SLC17A6, SLC17A8, SLC1A2, SLC6A1, SLC8A1, SLC8A2, SLC8A3, SLITRK2, SLITRK3, SLITRK4, SNAP25, SNAP91, SORCS3, SPARCL1, SPTAN1, SPTBN1, SRCIN1, STAU2, STX1A, STX1B, STX7, STXBP5, STXBP5L, SV2A, SVOP, SYN1, SYNGR3, SYNJ1, SYP, SYT1, SYT2, SYT3, SYT4, SYT5, SYT6, SYT7, TENM1, TMEM163, TRIM3, TRIM9, UNC13A, VAMP4, VPS16, YWHAE, YWHAH
